Paper: PMC12110620
Gene lists read by software from the paper's tables and supplementary files (Rummagene). Names were converted to human gene symbols, whatever the organism studied; row order is not kept.

Column: iovs-66-5-24.nxml-Table-Gene
Genes (8): CCND1 CDH1 CDH2 CTNNB1 GAPDH SNAI1 SNAI2 VIM

Column: iovs-66-5-24_s003.pdf-0-Symbol
Genes (42): ABT1 BTN1A1 CDKAL1 DEK E2F3 GMNN GPLD1 GPX5 GPX6 JARID2 KDM1B KIAA0319 MBOAT1 MOG NHLRC1 NRSN1 NUP153 OR11A1 OR2B2 OR2B3 OR2B6 OR2H1 OR2H2 PGBD1 POM121L2 PRL RPP21 SLC17A3 SOX4 TPMT TRIM27 TRIM31 ZKSCAN4 ZKSCAN8 ZNF165 ZNF184 ZNF311 ZNF322 ZSCAN12 ZSCAN16 ZSCAN26 ZSCAN9

Column: iovs-66-5-24_s003.pdf-1-TDP2
Genes (43): ACOT13 ALDH5A1 ARMH2 ATXN1 BTN2A1 BTN2A2 BTN3A1 BTN3A2 BTN3A3 C6orf62 CAP2 CARMIL1 DCDC2 DTNBP1 FAM8A1 GABBR1 GMPR H2AC1 H2BC1 HDGFL1 HFE HLA-A HLA-E HLA-F HLA-G HMGN4 ID4 KIF13A MRS2 MYLIP NKAPL PRSS16 RBM24 RIPOR2 RNF144B RNF39 SCGN SLC17A4 STMND1 TRIM38 TRIM39 UBD ZNF391

Column: iovs-66-5-24_s003.pdf-2-SLC17A1
Genes (43): H1-1 H1-2 H1-3 H1-4 H1-6 H2AC11 H2AC12 H2AC14 H2AC4 H2AC6 H2AC7 H2AC8 H2BC10 H2BC11 H2BC12 H2BC14 H2BC3 H2BC4 H2BC5 H2BC6 H2BC7 H2BC8 H2BC9 H3C1 H3C10 H3C2 H3C3 H3C4 H3C6 H3C7 H3C8 H4C1 H4C11 H4C12 H4C2 H4C3 H4C4 H4C5 H4C6 H4C7 H4C8 H4C9 SLC17A2

Column: iovs-66-5-24_s003.pdf-3-H2AC15
Genes (26): H1-5 H2AC13 H2AC16 H2AC17 H2BC13 H2BC15 H2BC17 H3C11 H3C12 H4C13 MAS1L OR10C1 OR12D1 OR12D2 OR12D3 OR14J1 OR2B8 OR2I1 OR2J1 OR2J2 OR2J3 OR2W1 OR5V1 POLR1H SCAND3 TRIM40

Column: iovs-66-5-24_s004.pdf-0-Symbol
Genes (42): ABT1 ACOT13 BTN2A1 C6orf62 CARMIL1 CDKAL1 DEK E2F3 FAM8A1 GABBR1 GMNN GPLD1 H1-2 H1-3 H1-4 H1-5 H2AC11 H2AC16 H2AC17 H2BC4 H3C2 H4C3 H4C5 HLA-A JARID2 KDM1B KIF13A MRS2 NUP153 PGBD1 PRL RPP21 SOX4 TDP2 TRIM27 ZKSCAN8 ZNF184 ZNF322 ZSCAN12 ZSCAN16 ZSCAN26 ZSCAN9

Column: iovs-66-5-24_s004.pdf-1-H2BC11
Genes (43): ALDH5A1 CAP2 GMPR GPX5 H2AC12 H2AC13 H2AC14 H2AC15 H2AC4 H2AC6 H2AC8 H2BC12 H2BC14 H2BC15 H2BC17 H2BC3 H2BC5 H2BC6 H2BC7 H2BC8 H2BC9 H3C1 H3C10 H3C11 H3C12 H3C3 H3C4 H3C7 H4C1 H4C4 H4C8 H4C9 HLA-F KIAA0319 MBOAT1 MYLIP NRSN1 OR2B6 TPMT TRIM39 ZKSCAN4 ZNF165 ZNF311

Column: iovs-66-5-24_s004.pdf-2-TRIM38
Genes (43): ARMH2 ATXN1 BTN1A1 BTN2A2 BTN3A1 BTN3A2 BTN3A3 DCDC2 DTNBP1 GPX6 H1-1 H1-6 H2AC1 H2AC7 H2BC10 H2BC13 H3C6 H3C8 H4C11 H4C12 H4C13 H4C2 H4C6 HDGFL1 HFE HLA-E HLA-G HMGN4 ID4 NHLRC1 NKAPL OR2I1 OR2J2 OR2J3 OR5V1 PRSS16 RBM24 RIPOR2 RNF144B RNF39 SCGN STMND1 ZNF391

Column: iovs-66-5-24_s004.pdf-3-H2BC1
Genes (26): H4C7 MAS1L MOG OR10C1 OR11A1 OR12D1 OR12D2 OR12D3 OR14J1 OR2B2 OR2B3 OR2B8 OR2H1 OR2H2 OR2J1 OR2W1 POLR1H POM121L2 SCAND3 SLC17A1 SLC17A2 SLC17A3 SLC17A4 TRIM31 TRIM40 UBD
